Paper: PMC11046888
Source: Rummagene, which extracts columns of genes from supplementary tables. Genes are given as human symbols even where the study used another organism, and not in the table's order.

Column: 13059_2024_3257_MOESM2_ESM.xlsx-Table_S1-Table_S1_pegRNAs_nick_sgRNAs_used_in_human_cells_and_primers_used_for_genomic_DNA_amplification
Genes (34): ABCA4 ADA ALDOB B2M BCKDHA CYBB DMD DNMT1 EMX1 EPHA8 ERCC2 FAM171B FANCF FBN1 GFAP GLB1 HBB HEXA IL2RB KCNA1 LMNA MECP2 MSH2 NF1 NPC2 PCSK9 PRNP RIT1 RNF2 RUNX1 SCN1A SLC30A8 TCF4 VEGFA
